Paper: PMC10981524
Source: Rummagene, which extracts columns of genes from supplementary tables. Genes are given as human symbols even where the study used another organism, and not in the table's order.

Column: cvae011_supplementary_data.docx-0-Gene_Symbol
Genes (28): ADORA3, ANPEP, AQP9, BPIFA1, BPIFB1, CD163, CR1, CSF3R, CXCR1, ELF5, HMOX1, IL1R2, LCN2, MGAM, NQO1, RIPOR2, RNASE2, S100A12, S100A8, S100A9, SAA1, SERPINA3, SIGLEC10, SLCO4A1, SPP1, SULT1B1, TIMP4, VNN2

Column: cvae011_supplementary_data.docx-2-Gene
Genes (15): BMPR2, CCL2, CCN2, CDH1, EDN1, EPAS1, HIF1A, IL6, KDR, KLF4, NLRP3, PDGFB, SIRT7, TGFB1, VEGFA
